Gene lists read by software from the paper's tables and supplementary files (Rummagene). Names were converted to human gene symbols, whatever the organism studied; row order is not kept.

Genes (70): ADAM10 AFF1 AGFG1 AGPAT5 APBB2 APP ARHGAP5 ATP1B1 C11orf58 CADM1 CDK17 CEMIP2 CERS6 CPSF6 CTNNB1 DENND4C ENPP3 ETNK1 ETS2 FAM110B HNRNPA3 IGF2BP2 IGF2R ITGA6 KDM5B KDM7A KIF1B KTN1 LCORL LMTK2 LRIG1 MAP2K4 MCTP2 MED13 MYEF2 MYO5B NAV2 NBAS NCOA1 NFE2L2 NKD1 OSBPL8 PCCA PCGF5 PEAK1 PIP4K2A PKP4 PPFIBP1 RAB6A RASSF8 RHEB RNF19A ROR1 SMARCA5 SNX25 SPTBN1 SUCO TBC1D23 TET2 TNPO1 TNR TYW1 UGCG VEGFA VPS54 WDFY2 WDR37 WSB1 ZNF451 ZNRF3
Column: 42003_2026_10692_MOESM5_ESM.xlsx-overlapped_genesHSP_NE_Amphi-NE_HSP_hypoxic_Amphicrine_progenitors

Genes (135): AMBP AMY2B ANXA2 ARF1 ARHGDIG ASNS ASS1 ATP5F1C ATP5IF1 ATP5MC1 ATP5MG ATP5PD ATP5PF ATP5PO BEX4 BSG CALM2 CCKAR CD63 CDC42 CEL CELA1 CELA2A CELA3B CFDP1 CLDN10 CLPS CLU COL1A1 COX6C COX7A2L COX7C CPA1 CPA2 CPB1 CTNNB1 CTRB1 CYB5A DCN DLK1 DSTN EEF1A1 EIF3M EIF4A2 EPCAM ERP27 FABP5 FKBP11 FTH1 GC GNAS GPC3 GSTM1 GSTP1 H1-0 H2AZ1 H3-3A HINT1 HMGB1 HMGB2 HMGN2 IDH2 IGF2 ITM2A KPNA2 KRT18 KRT8 LAPTM4A LDHA LGALS1 MEST MGST1 MRPL33 NACA NDUFA6 NDUFB11 NDUFB9 NME2 NUPR1 OSTC P4HB PCBD1 PDIA2 PDIA6 PEBP1 PPIA PPIB PRSS2 PSMA7 PSMB1 PTMA RBBP7 REEP5 RNH1 RPL10A RPL12 RPL14 RPL21 RPL27A RPL28 RPL29 RPL31 RPL32 RPL5 RPS13 RPS14 RPS15A RPS24 RPS3A RPS4X RPS8 SEC61B SELENOP SERPINA6 SERPINH1 SERPINI2 SNRPD1 SNRPE SNRPG SNX22 SOD1 SPINT2 SRSF3 SRSF5 SSR3 SYCN TLE5 TMED2 TMED6 TMEM97 TMSB4X TPT1 TTR UQCR10 XBP1
Column: 42003_2026_10692_MOESM6_ESM.xlsx-PTF1A_Meredith_targets-Unnamed_1

Genes (139): ABAT ADGRG1 AGAP3 AGO1 AGRN ALDOA ANP32E APLP1 APP ARID1A ARL3 ASIC1 ATXN10 BASP1 BCL7A BOD1 CACNG4 CAP1 CCNI CDH2 CDK2AP1 CDK5R1 CDKN1C CELF3 CELSR2 CHD4 CHMP4B CIRBP CITED2 CNTN2 CORO1C COTL1 CSNK1A1 CXXC5 DBN1 DCC DDR1 DLGAP4 DNER DPYSL4 DUSP4 EBF3 EIF4H ELAVL3 ENC1 EVL FEZ1 FOXP4 FZD10 G3BP1 GADD45G GAS1 GBX2 GNAI2 GNAO1 GPM6B HES5 HES6 HOXC4 HP1BP3 JUND KCTD15 KHDRBS1 LBX1 LHX1 LHX5 LMNB1 LMO4 MAB21L2 MACROH2A2 MAP4K4 MARCKS MCM2 MDH2 MEIS3 METRN MKRN1 MRPL58 NCAM1 NDUFA10 NDUFS2 NES NHLH2 NKAIN1 NPY NSG2 NXN PAX2 PCBP4 PHC2 PJA1 PLEKHO1 PODXL2 POU3F3 PRKCSH PRRC2B PSMD3 PSMD4 PTBP2 PTPA RACGAP1 RALY RCOR2 RGMB RND2 RND3 ROBO3 RTN3 RTN4 RUNX1T1 SKOR1 SLC38A1 SLC38A2 SMARCD1 SNRPA1 SOX11 SOX2 SOX3 SOX4 SPSB4 SSBP3 STK11 STMN1 TAGLN3 TFAP2B THRA THRAP3 TPPP3 TSC22D1 TUBA1A TUBA1C TUBB TUBB3 UBE2E3 UBE2V1 UCHL1 UCK2 VANGL2 ZMIZ1
Column: 42003_2026_10692_MOESM6_ESM.xlsx-PTF1A_Meredith_targets-Unnamed_3

Genes (65): ACHE ALDH4A1 ALDH6A1 ALOXE3 ANP32E APC B4GALNT1 BCO1 BLM CALM2 CCNJL CFAP57 DAB1 DNAJC18 DPYSL2 EFHD1 EID2B EXD1 FAM156A GALNT5 GPR19 HOMER1 HSD11B1L ISLR2 ITPR1 ITSN1 KIAA0319 LARP6 MEF2C NEK10 NWD1 OXCT1 PIPOX PITX2 PKIB PPFIA3 PREPL PRR7 PTGS2 PTPRE PTPRO RAB30 RGS5 RHEBL1 RTN3 SELENOW SERPINI1 SHC4 SLC25A12 SMPD3 SNCAIP SNX10 SOBP SORBS1 SP8 SRGAP3 SYTL2 TBCB TERF2IP TFPT TMC1 TNK2 TRIM37 TRIM69 WNK1
Column: 42003_2026_10692_MOESM6_ESM.xlsx-PAX6_NKX2_2_targets-NKX2_2_Brain_Targets

Genes (80): ABCB1 ABLIM2 ADAMTS20 ANK2 ANK3 ANP32E BRINP2 BRINP3 BSN C12orf76 CAMK2N1 CAMSAP2 CCDC136 CCP110 CDH22 CDH8 CDHR3 CFAP45 CNRIP1 DCLK1 DENND2A DIO2 DKK3 DLG2 DOCK4 ERMN FHOD3 FRMPD2 GALNT16 GRIK4 HEY1 HSD17B6 IL34 KCNJ10 KIAA1614 LYNX1 MAN1C1 MAP3K12 MRLN MTTP MYL6B NFASC NKAIN4 NPL NRXN3 OTX2 P2RX6 PDE1A PDZD2 PKD1 PRKCE PRR5L RAB3C RARB RGS22 RGS4 RGS5 RGS7 RXRG S1PR5 SCHIP1 SCIN SCRT1 SELENOW SOWAHA SPOCK2 ST18 STXBP1 SVOP SYT17 SYTL2 TBCB TCF4 TENM2 THY1 TLX2 UNC80 UPP2 ZNF385B ZNF804A
Column: 42003_2026_10692_MOESM6_ESM.xlsx-PAX6_NKX2_2_targets-PAX6_Brain_Targets

Genes (59): AGR2 ANG ANXA4 BCL2L14 BTNL8 C11orf52 C4BPB CLNK CRYZ CTNS DENND2D EHF ERBB2 ESRP2 FOXA3 GCNT3 GPR160 HERPUD1 HOXB3 HSD17B2 IFRD2 IGF2BP3 IPO4 ITGB6 MEIS1 MIA2 NAGLU NFKBIZ OSR2 P4HB PGCKA1 PLA2G2A PPP1R13L PRLR PRR15 PSMD6 RAB27A RAB3D RACK1 RBM47 REG4 RNASE4 RPS17 S100A14 SERP1 SH3RF2 SLC39A8 SPINK5 SPR SSR2 SSR3 STAT6 SYVN1 TEC TMCO4 TMEM39A UGT1A6 XPNPEP1 ZSCAN2
Column: 42003_2026_10692_MOESM6_ESM.xlsx-PAX6_NKX2_2_targets-NKX2_2_Pancreas_Targets

Genes (59): AASS ANKEF1 ANXA2 ARHGEF28 BMF BTNL8 CNKSR3 DDIT4 DDX47 EIF2AK3 ELF3 FOXA2 FOXA3 GATA4 GC GDF15 GIPC2 HDLBP HGD HNF4A HOOK2 IGF2BP3 INS INS-IGF2 IPO4 KCNK16 KIF12 KLF10 KRT15 LFNG LPCAT3 MARVELD3 MAT2A MECOM PABPC1L PARP12 PGCKA1 PHLDB2 PTGER4 PTX3 RAB27A RAB3D RBM47 RGL3 RPH3AL SERP1 SLC37A4 SRPRB STC2 TES TMEM37 TPM1 TXK UAP1 UGT2B7 VEPH1 XPNPEP1 ZC3H12A ZSCAN2
Column: 42003_2026_10692_MOESM6_ESM.xlsx-PAX6_NKX2_2_targets-PAX6_Pancreas_Targets

Genes (38): ACTG1 AHNAK BPGM C3orf52 CCL2 CXCL3 EIF5A EPHA2 FERMT1 FHL2 FSTL3 GJA1 HIGD1A HYI IL23A ISG15 ISG20 ITGB1 JUP KRT8 MISP MYEOV PDLIM7 PFKP PHLDA3 PHLDB2 PPARD PTMS RCAN1 S100A6 SERPINB7 SLC16A3 SLC20A2 SLC7A5 SREK1IP1 STK38L TNFRSF11B TNFRSF12A
Column: 42003_2026_10692_MOESM6_ESM.xlsx-Lineage_programs-Unnamed_2

Genes (8): ARID1A HP1BP3 KHDRBS1 LMNB1 NCAM1 PRRC2B SSBP3 THRAP3
Column: 42003_2026_10692_MOESM7_ESM.xlsx-PTF1A_Brain_targets-Gene_Symbol

Paper: PMC13781873
